Paper: PMC13094389
Gene lists read by software from the paper's tables and supplementary files (Rummagene). Names were converted to human gene symbols, whatever the organism studied; row order is not kept.

Column: 12920_2026_2346_MOESM1_ESM.xlsx-Supplementary_Table_S2-Unnamed_1
Genes (276): TMSB4X, ZNF148, NINJ1, SOD1, PPM1D, MVK, EWSR1, BCL6, PSMD14, EPHA3, CDK6, LEO1, CDKN2B, CENPA, AAK1, HSPB2, MAP2K1, NOX4, TXNIP, MAST1, USP1, SIK1, TFDP1, EHF, VENTX, FOXM1, RSL1D1, PML, TGFB1I1, PAK4, ATM, SENP7, CDK18, PDIK1L, NTN4, PRMT6, MAGOH, PRKCD, MAP2K7, ZFP36, BMI1, PIK3R5, MOB3A, HEPACAM, BTG3, SGK1, SMURF2, PBRM1, IGFBP6, SERPINE1, BLK, PTTG1, CXCL1, LIMK1, LATS1, RB1, NEK6, SIN3B, CIP2A, MCL1, ETS1, ETS2, ITPK1, PEX19, RUVBL2, SP1, SNAI1, DHX9, MAGEA2, MAP4K1, SREBF1, AR, DPY30, RAF1, AKT1, NEK4, CXCL8, IGFBP5, ITSN2, TP53, MORC3, FASTK, TERT, ING2, TNFSF13, MYC, CDKN1C, WNT16, ASPH, POT1, PATZ1, FBXO31, ACLY, G6PD, FOS, SMG1, RBP2, AURKA, IGFBP3, SYK, NANOG, ALOX15B, STK40, STK32C, TFAP4, PPM1B, BAG3, MAP3K6, FOXO3, PEBP1, CBX7, CEBPB, HIVEP1, SPIN1, CDKN1A, TERF2, DUSP16, SOX2, SLC13A3, MAPKAPK5, ID4, SOCS1, RNASEL, TRIM28, CHEK1, BRCA1, POU5F1, SIRT1, CDK1, PRPF19, PMVK, SUPT5H, CDKN1B, HSPA5, HDAC1, YPEL3, MAGOHB, ABI3, PROX1, GATA4, KCNJ12, RPS6KA6, DUSP3, KL, GRK6, AKR1B1, WT1, MECP2, TNFSF15, IFNG, ID1, MXD4, TRPM8, NR2E1, MATK, BLVRA, MDH1, IRF5, BRD7, MAP2K6, RBX1, NUAK1, CDKN2AIP, DHCR24, DEK, CAVIN1, BRAF, MMP9, SFN, SELENOH, KDM5B, HDAC4, PIM1, SPOP, TLR3, DDB2, PDPK1, ADCK5, GKN1, PCGF2, CDKN2A, PIK3C2A, IRF7, PDCD10, IL1A, FXR1, HMGB1, MAP3K7, SIX1, BHLHE40, MCRS1, WWP1, CCN1, GAPDH, CPEB1, AXL, SLC16A7, RAD21, SMARCB1, IRF3, HRAS, CAV1, PRKCH, GNG11, CTNNAL1, SENP1, DGCR8, IGFBP1, CDK2AP1, SMARCA4, GLB1, TACC3, TYK2, CSNK1A1, ENDOG, ERRFI1, WNT2, SIRT6, P3H1, CBX8, TXN, PNPT1, CDK4, E2F1, KDM4A, WRN, ITPKB, DLX2, VEGFA, PSMB5, CCND1, TOP1, ITGB4, ING1, CKB, UBTD1, NFE2L2, OTX2, SRC, SOX5, MYLK, NEK1, NOTCH3, PLA2R1, MAPK14, RUNX1, XAF1, HK3, PKM, ASF1A, PIAS4, MAP2K3, MAP2K2, TPR, AGT, LIMA1, STAT5B, ZMAT3, SORBS2, LGALS3, CSNK2A1, SRSF1, KSR2, TP63, PDZD2, YAP1, MAD2L1, ARPC1B, SENP2, HJURP, ATF7IP, EZH2, MAPK12, NDRG1, TBX2, NADK
